Paper: PMC5716445
Gene lists read by software from the paper's tables and supplementary files (Rummagene). Names were converted to human gene symbols, whatever the organism studied; row order is not kept.

Column: ijmm-40-06-1818.nxml--miRNA_target_genes
Caption: investigate the circRNA/microRNA interactions, the binding sites of circRNA were predicted. As demonstrated in **Table I**  Potential and common miRNA sponging by circRNAPRKCBEPHA3BRCA1ABCC1PDHXATMABCC1
Genes (5): ATM, BRCA1, EPHA3, PDHX, PRKCB
